Paper: PMC8879068
Gene lists read by software from the paper's tables and supplementary files (Rummagene). Names were converted to human gene symbols, whatever the organism studied; row order is not kept.

Column: ijms-23-02167.nxml--Gene_and_Variant
Genes (6): TCN1, IL1B, PEMT, GCLC, OXTR, GSTP1
